Paper: PMC11808150 (part 3 of 4)
Gene lists read by software from the paper's tables and supplementary files (Rummagene). Names were converted to human gene symbols, whatever the organism studied; row order is not kept.

Column: Table4.xlsx-Table_S4B-live_DEGs_BPA_200umol-Human_gene_name
Genes (2195): A1CF, A2M, AAMP, AASS, AATF, ABAT, ABCA1, ABCA3, ABCA4, ABCB11, ABCB9, ABCC11, ABCD2, ABCD4, ABCE1, ABCF3, ABCG4, ABHD10, ABHD12B, ABHD14A, ABHD2, ABITRAM, ABT1, ABTB2, ACAA2, ACACA, ACADS, ACBD3, ACBD7, ACER2, ACKR3, ACLY, ACMSD, ACO1, ACO2, ACOT11, ACOX1, ACOX3, ACP2, ACSBG2, ACSF2, ACSL1, ACSM4, ACTA1, ACTG1, ACTN1, ACTN3, ACTR8, ACVR2A, ACVR2B, ACVRL1, ADAM21, ADAM28, ADAM9, ADAMTSL1, ADAT1, ADCY6, ADGRA3, ADGRD1, ADH1B, ADIPOR2, ADO, ADPRM, AFAP1L1, AFF1, AFG2A, AGFG2, AGPAT2, AGPAT3, AGPS, AGTPBP1, AGXT, AHSA1, AIFM2, AIG1, AIMP1, AIRIM, AJUBA, AK6, AKIRIN2, AKR7L, ALDH18A1, ALDH1L1, ALDH2, ALDH5A1, ALDH8A1, ALDOA, ALDOB, ALG11, ALG1L2, ALG2, ALG5, ALKBH1, ALKBH4, ALKBH7, ALKBH8, AMD1, AMDHD1, AMDHD2, AMPD2, ANGPT2, ANGPTL1, ANGPTL3, ANKDD1A, ANKFY1, ANKLE2, ANKRD1, ANKRD13C, ANKRD22, ANKRD6, ANKZF1, ANO4, ANO7, ANTXR2, ANXA13, ANXA6, AOX1, AP1B1, AP2A1, AP2M1, AP3M1, AP3S1, APBA2, APOA1, APOB, APOO, APP, AQP11, AQP12B, AQP3, AQP5, AR, ARCN1, ARF5, ARFGAP1, ARFGAP3, ARFGEF2, ARFIP2, ARG1, ARHGAP11B, ARHGAP18, ARHGAP5, ARHGEF16, ARHGEF17, ARHGEF2, ARHGEF26, ARHGEF28, ARHGEF38, ARHGEF5, ARID3B, ARL1, ARL14EP, ARL14EPL, ARL4A, ARMC2, ARMH3, ARRDC3, ARV1, AS3MT, ASAP2, ASB3, ASMTL, ASPDH, ASS1, ASTN2, ATF5, ATG101, ATG12, ATG13, ATG2A, ATG2B, ATG4B, ATP11A, ATP13A1, ATP1B3, ATP2C1, ATP5MF-PTCD1, ATP6V0A2, ATP7B, ATRN, ATXN1, ATXN10, ATXN7L2, AURKAIP1, AXIN2, B3GALT1, B3GAT3, B3GNT2, B3GNT5, B4GALT1, B4GALT5, B4GALT7, B9D2, BACE1, BACH1, BAG3, BAIAP2, BAIAP2L1, BCAR3, BCCIP, BCDIN3D, BCKDK, BCL2, BCL2L10, BCL2L13, BCL3, BCO2, BCOR, BEND3, BEST3, BET1L, BFAR, BHLHA15, BHLHE40, BHMT2, BICC1, BKGD, BLM, BLTP3B, BLZF1, BMP1, BMPR2, BMS1, BNIP1, BOK, BOLA2, BOLA3, BOP1, BPNT1, BRAT1, BRF1, BRF2, BRIX1, BRPF3, BTBD10, BTBD7, BTD, BTF3L4, BTG3, BUD23, BYSL, BZW1, C11orf98, C12orf57, C16orf96, C18orf32, C1D, C1GALT1C1, C1QBP, C2orf76, C3, C4A, C6, C6orf58, C8orf76, C8orf82, C9, C9orf85, CA4, CACNA1A, CACNB1, CACNB2, CAD, CADM1, CALCOCO2, CALU, CAMSAP1, CANT1, CAPN1, CAPN11, CAPN2, CAPN9, CAPNS2, CARHSP1, CARNMT1, CARS1, CASQ2, CAST, CAT, CAVIN3, CBLN3, CBR3, CBX2, CC2D1B, CCDC126, CCDC134, CCDC142, CCDC149, CCDC167, CCDC25, CCDC39, CCDC43, CCDC59, CCDC77, CCDC86, CCDC90B, CCND1, CCNF, CCNG2, CCNI, CCSER1, CCT2, CD302, CDADC1, CDC123, CDC26, CDC42EP1, CDH2, CDK5RAP3, CDK7, CDKAL1, CDKL5, CDO1, CDR2, CDYL2, CEBPA, CEBPZ, CECR2, CEL, CELA1, CELA2B, CENPX, CEP164, CEP78, CEPT1, CERS1, CERS2, CERT1, CES3, CETP, CFI, CGN, CH25H, CHCHD10, CHCHD5, CHD9, CHEK2, CHID1, CHKA, CHKB, CHLSN, CHMP6, CHRM5, CHST12, CHUK, CIAO2B, CIAO3, CIAPIN1, CIART, CIC, CISD2, CISH, CITED4, CKS1B, CLCN3, CLDN10, CLDN15, CLDN8, CLDND1, CLGN, CLIC4, CLK1, CLK2, CLNS1A, CLPP, CLPTM1L, CLYBL, CMAS, CMSS1, CNKSR1, CNN3, CNNM4, CNOT6L, CNP, CNPPD1, CNTN5, COA5, COBLL1, COG1, COG2, COG3, COG6, COLQ, COPA, COPB1, COPB2, COPE, COPG2, COPS3, COPZ2, COQ5, CORO2A, COX11, COX4I2, CP, CPA1, CPA2, CPA6, CPB1, CPN1, CPNE3, CPNE8, CPOX, CPT1A, CPT1B, CPT2, CPTP, CPZ, CREB3, CREB3L2, CREB3L4, CREB5, CREBL2, CRELD2, CROCC, CROT, CRTAP, CRTC3, CRYBG1, CRYBG2, CSF3, CSMD3, CSRNP1, CSTPP1, CT55, CTBP2, CTBS, CTDSPL2, CTNNA1, CTNNB1, CTNND1, CTPS1, CTRB1, CTRL, CTSC, CTU2, CUEDC1, CWC15, CYB561D2, CYB5D2, CYB5R2, CYP2R1, CYP2U1, CYP46A1, CYP4V2, CYP4X1, CYP51A1, CYP7A1, CYP7B1, CZIB, DAAM1, DAG1, DAGLA, DAP, DBN1, DCAF1, DCAF13, DCBLD2, DCXR, DDAH1, DDB2, DDC, DDIT3, DDX10, DDX18, DDX24, DDX27, DDX31, DDX47, DDX49, DDX52, DDX54, DDX55, DDX56, DDX6, DEF8, DENND11, DENND4A, DENND4C, DENND5B, DENR, DEPTOR, DGAT1, DGAT2, DGKI, DHCR7, DHDDS, DHFR, DHH, DHODH, DHRS1, DHRS13, DHRS9, DHX15, DHX33, DHX36, DHX37, DHX40, DIABLO, DIMT1, DIO1, DIO2, DIP2A, DIS3, DKC1, DLG2, DLG3, DLG5, DMD, DMGDH, DNAJB12, DNAJB2, DNAJB5, DNAJB8, DNAJC1, DNAJC13, DNAJC19, DNAJC2, DNAJC21, DNAJC22, DNAJC25, DNAJC30, DNAL4, DNASE2B, DNM1L, DNMT1, DNTTIP2, DOCK3, DOCK9, DOP1B, DPF3, DPH1, DPH2, DPH3, DPH6, DPM1, DPM2, DPM3, DPY19L3, DR1, DRC7, DRG1, DRG2, DSE, DSP, DSTYK, DTNBP1, DTWD1, DTX4, DUS1L, DUS2, DUS3L, DUS4L, DUSP12, DUSP4, DUSP5, DUSP7, DYM, DYNC1I2, DYNLT2B, DZIP3, E2F3, EAF2, EBAG9, EBNA1BP2, ECE1, ECI2, EDEM2, EEA1, EEF1AKMT1, EEF1AKMT2, EEF1E1, EEPD1, EFCAB10, EFCAB7, EFNB2, EGFR, EHD3, EHHADH, EIF1AX, EIF2A, EIF2AK3, EIF2B1, EIF2B4, EIF2S1, EIF2S3B, EIF3J, EIF4A2, EIF4E, EIF4EBP1, EIF5, ELAC1, ELAC2, ELAPOR2, ELAVL1, ELL, ELL2, ELOA2, ELOF1, ELOVL3, ELOVL6, ELP1, ELP3, ELP6, EMC8, EMG1, EML4, ENDOD1, ENDOG, ENDOV, ENPP1, ENPP2, ENTPD2, ENTPD4, ENTPD7, EPB41L2, EPB41L4B, EPHX2, EPHX3, EPN3, EPO, EPRS1, EPS8L1, EPS8L2, EPS8L3, ERBB2, ERBB4, ERF, ERGIC3, ERICH1, ERICH3, ERLEC1, ERLIN1, ERN2, ERO1B, ERP27, ERRFI1, ESF1, ESR1, ESR2, ESRP2, ETF1, ETV7, EXD2, EXOSC10, EXOSC2, EXOSC3, EXOSC4, EXOSC5, EXOSC6, EXOSC8, EXOSC9, EZH1, EZR, F9, FAAH2, FABP1, FABP12, FABP6, FAM107A, FAM110A, FAM111A, FAM114A1, FAM114A2, FAM120B, FAM133B, FAM174C, FAM185A, FAM204A, FAM20A, FAM20B, FAM20C, FAM219A, FAM241A, FAM3A, FAM43A, FAM53B, FAM91A1, FANCE, FARP1, FASN, FAT1, FAT3, FAXDC2, FBL, FBLN1, FBLN5, FBP2, FBXO32, FBXO46, FBXO8, FCF1, FDFT1, FDX2, FDXR, FETUB, FGD6, FGF13, FGF5, FGFR1, FGFR3, FGFRL1, FHIT, FHL1, FICD, FILIP1L, FITM2, FKBP11, FKBP14, FKBP3, FKBP9, FLNB, FLRT3, FLT1, FLVCR1, FLVCR2, FN1, FNBP1L, FOLH1, FOS, FOSL1, FOSL2, FOXJ3, FOXK2, FOXRED1, FOXRED2, FPGS, FPGT, FPGT-TNNI3K, FRMD3, FRMD6, FRZB, FSAF1, FTCD, FTCDNL1, FTSJ1, FTSJ3, FURIN, FUT5, FXN, FYN, FZD8, FZD9, G6PD, GADD45A, GADL1, GALE, GALK2, GALNT13, GALNT16, GALNT18, GALNT2, GALNT7, GALT, GAPDH, GAR1, GARRE1, GARS1, GAS1, GAS6, GATAD1, GATB, GBE1, GBGT1, GCC1, GCC2, GCHFR, GCNA, GDNF, GDPD1, GDPD4, GEMIN2, GEMIN4, GEMIN6, GET3, GFPT1, GFRA1, GFRA4, GGCX, GK2, GLCCI1, GLCE, GLMN, GLRX2, GLT8D1, GLUD1, GLYCTK, GLYR1, GMPPA, GNAI2, GNB4, GNE, GNL1, GNL2, GNL3, GNL3L, GNPAT, GOLGA4, GOLGA5, GOLGB1, GOLM2, GOLPH3, GOLT1B, GORAB, GORASP1, GORASP2, GOSR1, GOT1, GPAT3, GPC4, GPC5, GPD1, GPD1L, GPHN, GPN3, GPR108, GPR180, GPR78, GRAMD2A, GRAMD4, GRB10, GREB1L, GRINA, GRM3, GRWD1, GSK3B, GSKIP, GSN, GSPT1, GSTCD, GSTM3, GSTP1, GSTT2B, GTF2A2, GTF3C1, GTPBP1, GTPBP8, GUCA1C, GUCD1, GUSB, GYS2, H6PD, HAAO, HACD1, HACD3, HACL1, HACL2, HADH, HAO1, HAUS2, HDAC4, HDGFL2, HDGFL3, HEATR1, HEATR3, HECTD4, HEMK2, HEPACAM2, HGH1, HHATL, HIF1AN, HIP1, HIPK3, HIVEP1, HK1, HKDC1, HMBS, HMG20A, HMGCR, HNF1A, HNF4A, HNF4G, HNMT, HOGA1, HOMER2, HPDL, HPSE, HS3ST6, HS6ST1, HSCB, HSD11B2, HSD17B7, HSP90B1, HSPA12A, HSPA13, HSPB6, HSPBP1, HTATIP2, HYCC2, HYKK, HYPK, IARS1, IBA57, IBTK, ICAM3, ICE1, IDH1, IDH2, IDUA, IER5, IFFO1, IFT20, IFT22, IFT27, IGDCC4, IGF2, IGFALS, IGFBP1, IGFBP2, IGSF8, IL12RB1, IL18R1, ILDR1, ILK, IMMP1L, IMMP2L, IMP3, IMP4, IMPDH1, INF2, INIP, INPP5B, INPP5J, INSIG1, IP6K2, IPO13, IPO4, IQCB1, IQGAP2, IQSEC1, IREB2, IRF2BP2, IRF9, ISCA2, ISG20, ITGA3, ITGAE, ITGB4, ITIH3, ITPK1, ITPKB, ITPR1, ITPR2, IVNS1ABP, IYD, JAK1, JARID2, JMJD1C, JMJD4, JMJD6, JMJD7, JMY, JUN, JUNB, KAZN, KCNAB3, KCNF1, KCNG3, KCNJ14, KCNJ16, KCNJ2, KCNV1, KCTD13, KCTD9, KDELR2, KDF1, KDM1B, KDM4C, KDM6B, KDSR, KIAA1191, KIAA1549L, KIF17, KIF1B, KIF1C, KIF21A, KIF25, KIF5C, KIT, KLC2, KLC3, KLF16, KLHL2, KLHL23, KLHL24, KLHL25, KLHL32, KMT2E, KNOP1, KPNA2, KREMEN1, KRI1, KTI12, KYNU, LACTB, LAGE3, LAMTOR5, LAP3, LAPTM4B, LARGE2, LAS1L, LATS2, LAYN, LCMT1, LDB3, LENG1, LEPR, LGI2, LGMN, LHPP, LIG3, LIMA1, LIMD2, LIMK2, LIN52, LIN7A, LIN9, LINC02210-CRHR1, LINGO4, LIPA, LIPE, LIPT2, LLGL1, LLGL2, LMAN2, LMAN2L, LMBR1L, LNX1, LONRF1, LONRF3, LPAR6, LPCAT2, LPCAT4, LPIN1, LPIN3, LPL, LRAT, LRATD2, LRCH2, LRMDA, LRRC20, LRRC24, LRRC42, LRRC8A, LSG1, LSM10, LSR, LSS, LTF, LUZP1, LYAR, LYPD1, LYPLA1, LYRM1, LYSMD1, LYSMD2, LYSMD3, LYST, MAFB, MAGED4B, MAGI1, MAGI2, MAK16, MAMSTR, MAOB, MAP1LC3A, MAP2K6, MAP3K11, MAP3K14, MAP3K21, MAP3K5, MAPK1, MAPK14, MAPK15, MAPK3, MAPK4, MAPK7, MAPK8, MAPK8IP2, MAPKAPK3, MARCHF8, MAT1A, MAT2A, MAT2B, MATCAP1, MATCAP2, MBLAC1, MBNL1, MC4R, MCOLN1, MCTP1, MCTS1, MDFI, MDH1, MED13, MED24, MED30, MED31, MED9, MERTK, METAP1D, METRN, METTL17, METTL18, METTL23, METTL24, METTL27, METTL4, METTL5, MFF, MGAM2, MGAT1, MGAT4A, MGAT4B, MIB2, MICAL2, MICU3, MID1, MID1IP1, MIDEAS, MIER2, MINPP1, MIPEP, MITD1, MKX, MLXIPL, MMADHC, MMD, MMGT1, MMP10, MMP14, MMP15, MMP20, MOCS1, MOGAT1, MOGAT2, MORC2, MOV10, MPDU1, MPHOSPH10, MPHOSPH6, MPP7, MPPE1, MPV17L2, MRM1, MRM2, MRPL20, MRPL23, MRPL28, MRPL3, MRPL32, MRPL34, MRPL38, MRPL40, MRPL9, MRPS14, MRPS17, MRPS26, MRTO4, MSN, MSRB3, MST1R, MTAP, MTERF2, MTF1, MTG2, MTHFD1, MTHFR, MTMR7, MTRFR, MTRR, MTSS1, MTUS1, MUL1, MVB12A, MYBBP1A, MYBPC2, MYC, MYCL, MYH14, MYLIP, MYO10, MYO19, MYO1B, MYO1D, MYO5A, MYO5C, MYO6, MYO9B, NAA10, NACC1, NACC2, NAPG, NAT8, NAV2, NBEA, NCDN, NCOA2, NCOA4, NCOR1, NCR3, NDEL1, NDRG1, NDST1, NDST3, NDUFAF1, NDUFAF2, NDUFAF3, NDUFC2-KCTD14, NDUFV1, NECTIN1, NECTIN3, NECTIN4, NEDD4, NELFCD, NENF, NEURL4, NFAT5, NFE2, NFIB, NFIL3, NFIX, NFX1, NGDN, NHP2, NHS, NIBAN2, NID1, NIFK, NIN, NINL, NIPAL4, NKAPL, NME4, NMRK2, NMT2, NOA1, NOB1, NOC3L, NOC4L, NOL10, NOL12, NOL6, NOL7, NOL8, NOL9, NOM1, NOP10, NOP16, NOP2, NOP53, NOP56, NOP58, NOP9, NOTCH3, NOTCH4, NPC1L1, NPM1, NPM3, NPR1, NPR2, NPTN, NR0B2, NR1D1, NR1D2, NR2C2AP, NR2F6, NR3C1, NRDC, NRTN, NRXN2, NSUN2, NSUN5, NSUN6, NT5C3A, NTN1, NTRK1, NUBPL, NUCKS1, NUDT1, NUDT2, NUDT3, NUDT4B, NUFIP1, NUMB, NUP37, NUP54, NUPR1, NVL, NXF3, NXNL2, NXPE3, OAF, OARD1, OCEL1, ODC1, ODF2L, OGFOD1, OGFOD3, OGG1, OLAH, ONECUT1, OPTN, OSBPL5, OSBPL9, OTUD6B, OXCT1, OXLD1, OXSM, P2RY1, P2RY6, PABPC4, PABPN1L, PACS2, PAFAH1B1, PAIP2, PAK1IP1, PALM, PAM, PAQR9, PARPBP, PARS2, PAWR, PBDC1, PC, PCGF1, PCSK5, PCYOX1L, PDAP1, PDCD6, PDE12, PDE4A, PDE6C, PDE8B, PDE9A, PDF, PDGFB, PDGFC, PDIA2, PDK2, PDLIM5, PDP1, PDRG1, PDS5B, PDXK, PECAM1, PEF1, PER2, PES1, PFAS, PFDN1, PFDN4, PFKFB1, PFN2, PGAM4, PGLYRP2, PGM3, PGRMC1, PHACTR1, PHACTR4, PHF10, PHF11, PHGDH, PHKA1, PHKA2, PHKG1, PHLDB2, PHLPP1, PHPT1, PHYHD1, PHYKPL, PI4K2B, PICK1, PIGF, PIGG, PIGH, PIGV, PIGW, PIK3CB, PIK3R1, PIK3R3, PIM3, PINX1, PIP4K2A, PIPOX, PISD, PITHD1, PITPNB, PITPNM2, PITRM1, PLCB3, PLCD1, PLCD3, PLCD4, PLCE1, PLCL2, PLD1, PLEKHA5, PLEKHF2, PLEKHG3, PLEKHG7, PLEKHH1, PLEKHH3, PLEKHJ1, PLIN2, PLPP1, PLPP2, PLPP5, PLPP6, PLS1, PLXNA2, PLXNB1, PLXNB2, PLXNC1, PMPCB, PMS1, PNLIPRP2, PNLIPRP3, PNN, PNO1, PNPLA7, PNPT1, PODN, PODXL, POLG2, POLI, POLR1C, POLR1D, POLR1E, POLR1H, POLR2E, POLR2H, POLR2K, POLR2L, POLR3A, POLR3B, POLR3C, POLR3D, POLR3E, POLR3F, POLR3H, POLR3K, POMZP3, POP4, POP5, PPAN, PPARG, PPARGC1B, PPDPFL, PPFIA3, PPFIBP1, PPIAL4E, PPIP5K2, PPP1R1B, PPP1R3G, PPP1R8, PPRC1, PRAG1, PRDM12, PRDX5, PREB, PRELID3B, PRKAA1, PRKAB1, PRKACA, PRKACG, PRKAG3, PRKAR2B, PRKCA, PRKCD, PRKCE, PRKX, PRMT3, PROS1, PRPS1L1, PRRC1, PSD, PSKH1, PSMC3, PSMD6, PSME3, PSMG1, PSMG3, PTDSS1, PTDSS2, PTER, PTGES3, PTGES3L, PTGES3L-AARSD1, PTGFRN, PTGR1, PTK7, PTPMT1, PTPN3, PTPRD, PTPRF, PTPRK, PTPRU, PTRH2, PTTG1IP, PUM3, PUS1, PUS10, PUS7, PVALB, PXDN, PXMP2, PXYLP1, PYCR2, PYGL, PYGM, QARS1, QKI, QPCT, QSOX1, QTGAL, RAB11FIP3, RAB11FIP4, RAB15, RAB1B, RAB27A, RAB2A, RAB33B, RAB3IP, RAB40B, RAB5IF, RAB8B, RAB9B, RABEP1, RAF1, RALGPS1, RALGPS2, RANBP3, RAP1GAP, RAPH1, RARS1, RASSF1, RASSF10, RASSF7, RB1CC1, RBIS, RBM19, RBMS1, RBP2, RBPJ, RBPMS, RCC1L, RCCD1, RD3, RDH10, RDH13, RDH8, RECQL5, REEP2, REG1A, REST, REV3L, REXO4, RFLNA, RFNG, RHBDF2, RHBDL2, RHOU, RILP, RIN2, RINT1, RIOK1, RIOK2, RIOX1, RIOX2, RIPK3, RIPK4, RIPPLY2, RLIG1, RMDN1, RMND1, RMP64, RNF115, RNF122, RNF130, RNF146, RNF157, RNF185, RNF19B, RNF212, RNF220, RNF38, RNLS, RNPC3, ROBO1, ROBO2, ROCK2, ROGDI, ROR1, RORA, RP1, RPF1, RPF2, RPH3A, RPL5, RPL7L1, RPLP2, RPP25L, RPP30, RPP40, RPRD1B, RPS6KA5, RPS6KL1, RPSA, RRAS, RRN3, RRP12, RRP15, RRP1B, RRP36, RRP7A, RRP9, RRS1, RSAD1, RSL1D1, RSL24D1, RSPH6A, RTCB, RTKN, RTN1, RTN3, RTRAF, RUFY3, RUSF1, RUVBL2, RWDD1, RWDD2B, RWDD4, SACK1A, SACK1E, SACK1H, SACM1L, SALL1, SAMD14, SAMD4A, SARDH, SARS1, SART1, SATB2, SAYSD1, SBDS, SBNO1, SBNO2, SCCPDH, SCFD1, SCP2, SCRIB, SCUBE2, SCYL1, SDAD1, SDC2, SDF4, SDHAF4, SDR16C5, SEC11A, SEC13, SEC22A, SEC22B, SEC31A, SEC31B, SEC61B, SEC61G, SELENBP1, SEMA3B, SEMA4D, SEMA4F, SEMA4G, SEPHS1, SEPTIN10, SERGEF, SERP1, SERPINA4, SERPIND1, SERPINF1, SERPINF2, SETSIP, SFI1, SFMBT2, SGIP1, SGK2, SH3BGRL, SH3D19, SH3PXD2A, SH3PXD2B, SH3RF3, SH3TC1, SHC1, SHMT2, SHOC2, SHQ1, SHROOM2, SIAE, SIK2, SIMC1, SIN3A, SIPA1L2, SIPA1L3, SIRAL1, SIRT5, SLC10A1, SLC10A3, SLC10A7, SLC11A2, SLC12A4, SLC12A6, SLC12A7, SLC12A9, SLC16A1, SLC16A13, SLC16A5, SLC16A6, SLC17A9, SLC19A1, SLC19A3, SLC1A3, SLC1A5, SLC20A1, SLC22A16, SLC22A17, SLC22A23, SLC24A5, SLC25A1, SLC25A10, SLC25A15, SLC25A29, SLC25A36, SLC25A48, SLC25A6, SLC26A2, SLC27A1, SLC27A6, SLC29A1, SLC2A2, SLC2A3, SLC2A5, SLC2A6, SLC30A5, SLC35A2, SLC35A3, SLC35B1, SLC35D1, SLC35E1, SLC35F2, SLC37A2, SLC37A4, SLC38A10, SLC38A4, SLC39A10, SLC39A11, SLC39A14, SLC39A4, SLC3A1, SLC41A2, SLC43A1, SLC45A3, SLC47A2, SLC49A4, SLC4A10, SLC4A2, SLC4A3, SLC4A7, SLC50A1, SLC5A10, SLC66A3, SLC67A1, SLC6A6, SLC6A9, SLC75A1, SLC7A1, SLC7A2, SLC9A7, SLC9B2, SLCO2A1, SLCO3A1, SLMAP, SLX9, SMAD3, SMAP1, SMARCD3, SMCO4, SMIM12, SMIM19, SMIM7, SMTNL2, SMYD4, SMYD5, SNAPC4, SNRPA1, SNRPE, SNTA1, SNTB2, SNU13, SNX1, SNX15, SNX17, SNX24, SOAT1, SOCS2, SOCS3, SOD3, SORT1, SOS2, SOX17, SOX9, SP4, SPATA1, SPATA13, SPDEF, SPHK2, SPOCK2, SPOUT1, SPRED1, SPRING1, SPRYD7, SPTBN1, SPTBN2, SQLE, SRA1, SREBF1, SREBF2, SRM, SRP14, SRP19, SRP68, SRP72, SRSF7, SRSF8, SS18L2, SSB, SSBP3, SSH2, SSR3, SSR4, SSTR2, SSU72, SSUH2, SSX2IP, ST14, ST3GAL1, ST3GAL2, ST3GAL5, ST6GAL2, ST7, STAC3, STARD13, STAT3, STAT5A, STAU2, STK26, STRAP, STRIP2, STRN, STX16, STX18, STX19, STX4, STX5, STXBP2, STXBP6, SUCLG2, SUDS3, SUGCT, SULT1A4, SULT1C4, SUPV3L1, SURF1, SUSD6, SVBP, SYNE3, SYTL1, SZRD1, TACC2, TACR1, TAF1A, TAF1B, TAGAP, TAGLN3, TANC1, TANC2, TAPT1, TARBP1, TATDN3, TBC1D15, TBC1D23, TBC1D8B, TBC1D9, TBCEL-TECTA, TBK1, TBL1XR1, TBL3, TCEA3, TCEANC2, TCIM, TCTN2, TDG, TDRP, TEAD1, TEAD3, TECR, TEF, TENT4A, TENT5A, TENT5B, TERF2IP, TESK2, TET3, TEX264, TFB2M, TFG, TFRC, TGDS, TGFBR1, TGFBR2, TGM1, TGS1, THAP6, THEM6, THG1L, THOP1, THPO, THRB, THSD1, THUMPD3, TICAM2, TIMM17A, TIMM17B, TIMM22, TIMM29, TIMM44, TIMP2, TINF2, TIPARP, TIPE1, TJP3, TKFC, TLCD3B, TLCD4-RWDD3, TLE1, TLE3, TLK1, TM7SF3, TM9SF3, TMA16, TMC4, TMCO1, TMCO4, TMED1, TMED2, TMED3, TMED5, TMED9, TMEM120A, TMEM120B, TMEM128, TMEM135, TMEM167A, TMEM167B, TMEM168, TMEM18, TMEM181, TMEM183A, TMEM184B, TMEM198, TMEM208, TMEM230, TMEM263, TMEM42, TMEM50B, TMEM51, TMEM53, TMEM59, TMEM60, TMEM62, TMEM68, TMEM82, TMEM86B, TMEM87B, TMEM9, TMEM94, TMEM97, TMEM98, TMF1, TMLHE, TMPRSS2, TMPRSS5, TMT1A, TMTC2, TMUB1, TMX2, TNFAIP2, TNFRSF19, TNFSF11, TOB1, TOM1L2, TOMM22, TOMM5, TOMM7, TOMM70, TOP1, TOP3B, TOR3A, TOX3, TP53BP1, TP53I11, TP53INP1, TP53INP2, TP73, TPI1, TPRKB, TPST1, TRAF2, TRAF4, TRAM2, TRAPPC2L, TRAPPC3, TRAPPC4, TRAPPC6A, TRDMT1, TRIB1, TRIB2, TRIM55, TRIP11, TRIP4, TRMO, TRMT1, TRMT10A, TRMT11, TRMT112, TRMT13, TRMT2A, TRMT5, TRMT6, TRMT61B, TRNAU1AP, TRNT1, TRPC7, TRPT1, TRUB2, TSEN15, TSEN2, TSEN34, TSLIG1, TSLIG3A, TSLIG3B, TSPAN15, TSPAN17, TSPAN3, TSPAN31, TSPAN8, TSPEAR, TSR1, TSR2, TSR3, TSTD1, TTC13, TTC14, TTC27, TTC31, TTC32, TTC38, TTF1, TTLL12, TTPAL, TTYH2, TVP23C-CDRT4, TXNL1, TXNRD1, TXNRD2, UBA5, UBA7, UBAC2, UBFD1, UBIAD1, UBL3, UBR3, UBXN2A, UCHL5, UCK2, UCP1, UFD1, UGDH, UGP2, UGT1A1, UGT3A1, UMODL1, UMPS, UNC50, UNG, UPB1, UPP1, UPRT, URAD, UROC1, USB1, USE1, USO1, USP14, USP53, UTP11, UTP14C, UTP15, UTP20, UTP23, UTP25, UTP3, UTP4, UTP6, UVRAG, VANGL2, VARS1, VASH1, VASN, VEGFA, VEGFB, VEGFC, VEZT, VIPR2, VMO1, VMP1, VPS13C, VPS13D, VPS45, VRK2, WASF1, WDR12, WDR18, WDR3, WDR36, WDR4, WDR43, WDR46, WDR55, WDR81, WHR1, WIPI1, WNT11, WNT7A, WRAP53, WTIP, XDH, XKR6, XKRX, XPA, XPO4, XPOT, XPR1, XTBD1, YAP1, YDJC, YIF1A, YIPF1, YIPF2, YIPF3, YIPF4, YIPF5, YIPF6, YJU2B, YKT6, YPEL5, ZBTB4, ZBTB49, ZC3H15, ZC3H7A, ZC4H2, ZCCHC4, ZDHHC21, ZDHHC4, ZFC3H1, ZFHX4, ZFP36L1, ZFPL1, ZFYVE1, ZFYVE28, ZFYVE9, ZIC5, ZMIZ1, ZNF107, ZNF512B, ZNF593, ZNF622, ZNF687, ZNF771, ZNFX1, ZNG1F, ZNHIT1, ZNHIT2, ZNHIT3, ZRSR2, ZSWIM5, ZSWIM6

Column: Table5.xlsx-Table_S5A-Liver_DEGs_EE2_50nmol-Human_gene_stable_ID
Genes (262): A2M, ABCD2, ABHD2, ACOT11, ACSBG2, ADAM8, ALDH18A1, ALG6, ANKFY1, AQP12B, ARHGAP11B, ASPG, ATG4D, ATP2C1, B4GALT1, B4GALT5, BACE1, BCKDK, BCL2, BCL3, BEST3, BLTP3B, BOK, BRF2, BUD23, C16orf96, CAPNS2, CBLN3, CC2D1B, CCDC142, CCDC149, CCNI, CCSER2, CCT2, CD302, CEP152, CEPT1, CERS1, CH25H, CHKB, CHLSN, CHSY1, CITED4, CLIC4, CMSS1, CNNM4, COQ3, CPN1, CPT1B, CPZ, CRTAP, CSF3, CYP46A1, DGKI, DIO1, DIP2A, DNAJB5, DNAJC22, DNAJC5, DPF3, DSP, DUSP7, EGFR, EIF2A, EIF4EBP1, ELAC2, ELP1, ENDOD1, ERICH3, ERN2, ESR1, EVC, EXOSC2, FAM20A, FAM20C, FAM53B, FANCG, FANCI, FLNB, FLVCR2, FOSL1, FOSL2, FOXJ3, FST, FTCDNL1, FZD8, GART, GCC1, GDPD5, GFRA4, GLB1L2, GLCCI1, GNB4, GNL3L, GOLT1B, GPAT3, GRB10, GREM1, GRHL1, GSK3B, GSN, HGH1, HMG20A, HSPB6, HYAL2, IFFO1, IQCB1, JAM3, JMY, KCNG3, KCNH4, KDM4C, KHDC4, KIF1C, KIF21A, KLHL41, KRT19, L3MBTL2, LIX1L, LMBR1L, LPL, LSS, LYPD1, MAGED4B, MAPK1, MAPK8IP2, MCF2L2, MDFIC, METTL23, MFSD2A, MGAT4B, MID1, MID1IP1, MOGAT1, MORC2, MST1R, MTHFR, MYC, MYCL, MYO5A, NACC1, NDEL1, NEURL4, NFIL3, NID1, NMT2, NOP10, NT5C3A, NTM, NUP37, NUP54, OAF, P2RY1, PAQR9, PARL, PARPBP, PAWR, PCDH18, PDE4B, PDE9A, PEF1, PES1, PFDN1, PFKFB1, PGM3, PHGDH, PHYHD1, PIGH, PIK3CB, PIM3, PIP4K2B, PISD, PITPNB, PLD1, PLPP1, PNLIPRP3, POLI, POMZP3, POP4, PPARG, PPFIBP1, PRAG1, PRKACG, PRKAG3, PRKCA, PTDSS2, PUS7, PVALB, PYCR2, RBPMS, REV3L, RNPC3, ROBO1, ROBO2, RPP30, RPRD1A, RRAD, RTN1, RTN3, SALL1, SAMD14, SBNO2, SDC2, SEPTIN10, SETD6, SH3TC1, SHQ1, SIRAL1, SIRT5, SLC16A13, SLC1A3, SLC22A17, SLC25A33, SLC29A2, SLC38A10, SLC39A14, SLC3A1, SLC5A10, SLC6A13, SLTM, SMAD3, SNAPC4, SNRPA1, SNX17, SOAT1, SOD3, SORT1, SREBF1, SRSF8, SSX2IP, STARD13, STRN, STXBP6, SUGCT, SUSD6, TATDN3, TENT5A, TENT5B, TGM1, THUMPD3, TINF2, TMEM145, TMEM230, TMEM263, TOX3, TPST1, TRIB1, TRNT1, TTC14, TTLL12, TUBB6, UBL3, UGT3A1, UIMC1, VPS13C, WDR24, WRAP53, ZFAT, ZFC3H1, ZFYVE1, ZNF503, ZRANB2

Column: Table5.xlsx-Table_S5A-Liver_DEGs_EE2_50nmol-Human_gene_name
Genes (263): A2M, ABCD2, ABHD2, ACOT11, ACSBG2, ADAM8, ALDH18A1, ALG6, ANKFY1, AQP12B, ARHGAP11B, ASPG, ATG4D, ATP2C1, B4GALT1, B4GALT5, BACE1, BCKDK, BCL2, BCL3, BEST3, BLTP3B, BOK, BRF2, BUD23, C16orf96, CAPNS2, CBLN3, CC2D1B, CCDC142, CCDC149, CCNI, CCSER2, CCT2, CD302, CEP152, CEPT1, CERS1, CH25H, CHKB, CHLSN, CHSY1, CITED4, CLIC4, CMSS1, CNNM4, COQ3, CPN1, CPT1B, CPZ, CRTAP, CSF3, CYP46A1, DGKI, DIO1, DIP2A, DNAJB5, DNAJC22, DNAJC5, DPF3, DSP, DUSP7, EGFR, EIF2A, EIF4EBP1, ELAC2, ELP1, ENDOD1, ERICH3, ERN2, ESR1, EVC, EXOSC2, FAM20A, FAM20C, FAM53B, FANCG, FANCI, FLNB, FLVCR2, FOSL1, FOSL2, FOXJ3, FST, FTCDNL1, FZD8, GART, GCC1, GDPD5, GFRA4, GLB1L2, GLCCI1, GNB4, GNL3L, GOLT1B, GPAT3, GRB10, GREM1, GRHL1, GSK3B, GSN, HGH1, HMG20A, HSPB6, HYAL2, IFFO1, IQCB1, JAM3, JMY, KCNG3, KCNH4, KDM4C, KHDC4, KIF1C, KIF21A, KLHL23, KLHL41, KRT19, L3MBTL2, LIX1L, LMBR1L, LPL, LSS, LYPD1, MAGED4B, MAPK1, MAPK8IP2, MCF2L2, MDFIC, METTL23, MFSD2A, MGAT4B, MID1, MID1IP1, MOGAT1, MORC2, MST1R, MTHFR, MYC, MYCL, MYO5A, NACC1, NDEL1, NEURL4, NFIL3, NID1, NMT2, NOP10, NT5C3A, NTM, NUP37, NUP54, OAF, P2RY1, PAQR9, PARL, PARPBP, PAWR, PCDH18, PDE4B, PDE9A, PEF1, PES1, PFDN1, PFKFB1, PGM3, PHGDH, PHYHD1, PIGH, PIK3CB, PIM3, PIP4K2B, PISD, PITPNB, PLD1, PLPP1, PNLIPRP3, POLI, POMZP3, POP4, PPARG, PPFIBP1, PRAG1, PRKACG, PRKAG3, PRKCA, PTDSS2, PUS7, PVALB, PYCR2, RBPMS, REV3L, RNPC3, ROBO1, ROBO2, RPP30, RPRD1A, RRAD, RTN1, RTN3, SALL1, SAMD14, SBNO2, SDC2, SEPTIN10, SETD6, SH3TC1, SHQ1, SIRAL1, SIRT5, SLC16A13, SLC1A3, SLC22A17, SLC25A33, SLC29A2, SLC38A10, SLC39A14, SLC3A1, SLC5A10, SLC6A13, SLTM, SMAD3, SNAPC4, SNRPA1, SNX17, SOAT1, SOD3, SORT1, SREBF1, SRSF8, SSX2IP, STARD13, STRN, STXBP6, SUGCT, SUSD6, TATDN3, TENT5A, TENT5B, TGM1, THUMPD3, TINF2, TMEM145, TMEM230, TMEM263, TOX3, TPST1, TRIB1, TRNT1, TTC14, TTLL12, TUBB6, UBL3, UGT3A1, UIMC1, VPS13C, WDR24, WRAP53, ZFAT, ZFC3H1, ZFYVE1, ZNF503, ZRANB2
